Paper: PMC9103195
Source: Rummagene, which extracts columns of genes from supplementary tables. Genes are given as human symbols even where the study used another organism, and not in the table's order.

Column: fonc-12-885114.nxml--Key_Gene
Caption: information concerning the 21 UCEC ( Figure 2D ) key genes was shown in **Table 1**  The information of 21 UCEC key genesUQCRQBRMS1AURKAIP1R0M01NAA38B4GALT3Clorf43CCNB1NCAPHCCNB2KIF4AGINS1RAD51CDCA8MELKKIF2COIP5RACGAP1NCAPGDLGAP5CCNA2
Genes (19): CCNB2, KIF2C, RAD51, NAA38, GINS1, AURKAIP1, UQCRQ, CCNB1, KIF4A, BRMS1, NCAPH, OIP5, B4GALT3, MELK, DLGAP5, CCNA2, NCAPG, RACGAP1, CDCA8
